Paper: PMC12103172
Gene lists read by software from the paper's tables and supplementary files (Rummagene). Names were converted to human gene symbols, whatever the organism studied; row order is not kept.

Column: dddt-19-4105.nxml-Table_2-Symbol
Genes (21): HTR3A, CFTR, ITGB6, PTGER4, BCHE, ROS1, CARM1, PDE5A, TYMS, NR3C1, ITGA4, F10, ADA, CA2, DHFR, ACHE, CHRM1, PPIA, METAP2, SLC6A4, PTPN2

Column: dddt-19-4105.nxml-Table_3-Target; dddt-19-4105.nxml-Table_4-Target
Genes (13): ADA, ITGA4, NR3C1, CHRM1, ACHE, TYMS, DHFR, F10, CA2, BCHE, HTR3A, ITGB6, SLC6A4
